Paper: PMC12290152
Gene lists read by software from the paper's tables and supplementary files (Rummagene). Names were converted to human gene symbols, whatever the organism studied; row order is not kept.

Column: 12672_2025_Article_3222.nxml-Table_3-Exposure_Factors
Genes (6): ALOX15B, JUN, PAPSS2, RAP1GAP, TIAM1, TMC6
